Paper: PMC9221376
Gene lists read by software from the paper's tables and supplementary files (Rummagene). Names were converted to human gene symbols, whatever the organism studied; row order is not kept.

Column: brainsci-12-00805.nxml--Name
Caption: were ruled out (IL10, FCGR3B, S100A8, AQP9, S100A9, FPR2, SAA1, HK3, DKK1, and IBSP). **Table 2**  Top 10 genes in the network ranked by the Degree methodIL10FCGR3BS100A8AQP9S100A9FPR2SAA1HK3DKK1IBSP
Genes (10): S100A8, IBSP, SAA1, IL10, FCGR3B, S100A9, DKK1, FPR2, AQP9, HK3
